Gene lists read by software from the paper's tables and supplementary files (Rummagene). Names were converted to human gene symbols, whatever the organism studied; row order is not kept.

Genes (8): PROM1, KDR, ICAM1, CD34, CSF2RB, PECAM1, PTPRC, MCAM
Column: fmed-05-00354.nxml--Cell_surface_marker_s

Paper: PMC6305310
